Paper: PMC5421939
Source: Rummagene, which extracts columns of genes from supplementary tables. Genes are given as human symbols even where the study used another organism, and not in the table's order.

Column: oncotarget-08-25395-s005.xlsx-si-204-Unnamed_2
Caption: mRNAs that were differentially expressed upon the transfection of both mimics (Figure 7j, left, **Supplementary Table 8**)
Genes (119): ABL2, ACSL4, ADAM15, AKT1, ANKMY2, AP1S2, ATP6V1C1, ATPSCKMT, BECN1, BSN, C9orf78, CAPN3, CASP7, CCDC32, CCNJ, CEP20, CFAP36, CHST14, CPLX1, CPOX, CSK, CTXN1, CYBRD1, DHX37, DUSP3, EDEM1, EIF2S1, EIF4A1, EMC6, EOGT, ETFRF1, EVA1A, FAM168B, FAM32A, FKBP14, G3BP2, GLE1, HABP4, HBQ1, ICMT, KCNS3, KDM2B, LEPROT, LIAT1, LIN28B, LUZP1, MAPK1IP1L, MCRIP2, METTL21A, MIMS2, MKNK2, MMGT1, MRPL35, MRPS17, NCOA7, NOLC1, OGFR, OSGIN1, PAGR1, PCNX3, PDCL3, PHF5A, PLSCR4, POLR2D, PON2, PRDX4, PRMT6, R3HCC1, RAB10, RAB22A, RAB3C, RAC1, REEP5, RGS19, RNGTT, RPL26L1, SEPHS2, SEPTIN11, SERINC3, SERP1, SGPL1, SH3BGRL2, SKA2, SLC37A3, SLC67A1, SLC7A2, SOCS4, SRXN1, STMN3, STX2, SUMF1, SYT11, TBC1D10B, TGFBR2, TMEM198, TMEM64, TNFSF13B, TNRC6B, TOMM22, TOP1MT, TPM4, TPRG1L, TRAK1, TRIOBP, TRPM1, TTPAL, TXNDC12, VGF, WWC1, ZBTB34, ZCCHC3, ZDHHC16, ZFYVE21, ZNF18, ZNF337, ZNF616, ZNF721, ZSCAN5A, ZW10

Column: oncotarget-08-25395-s006.xlsx-si-211-Unnamed_2
Caption: differentially expressed upon the transfection of both mimics (Figure 7j, left, Supplementary Table 8, **9**)
Genes (150): ABCF1, ACSL4, ADAM15, AKT1, ANKMY2, AP1S2, ATP6V1C1, BBX, BECN1, BHLHE40, BICD2, BIN1, BIRC2, BRPF1, C19orf12, C4orf46, CASP7, CBFB, CCDC32, CCNJ, CMTM4, CPEB1, CPOX, CREB3L2, CSK, CXCL8, CYBRD1, DCBLD2, DHX37, DOHH, DUSP14, EDEM1, EIF2S1, ELF2, ELOVL6, EMC6, EVA1A, FAM168B, FAM32A, FBXO5, FKBP14, FMC1, FRAT2, G3BP2, GATAD2A, GATD3, GLE1, GPR180, HABP4, HMGN1, HMGN2, HOXA10, HSDL2, ICMT, IMMP2L, ISG20L2, ITPRIP, KDM2B, LIAT1, LIN28B, MAP1B, MAPK1IP1L, MEX3C, MIMS2, MKNK2, MOB4, MRFAP1, MRPL35, MRPS17, MTX3, MYLIP, NCOA7, NOLC1, OGFR, PDHX, PERP, PHF5A, PLSCR4, POLR2D, PON2, PRDX4, PRMT6, PTP4A1, RAB10, RAB22A, RAB40B, RAC1, REEP5, RPS6KA5, RRBP1, SDHD, SEC62, SEPTIN11, SERINC3, SERP1, SGPL1, SLC2A3, SLC37A3, SLC7A2, SPAST, SPEF2, SRXN1, SS18, SSRP1, STX2, SUMF1, TBC1D9, TGFBR2, TM7SF3, TNRC6B, TOMM22, TPM4, TPRG1L, TRIM44, TRMT5, TTPAL, TUSC2, TXNDC12, UBE3A, UNG, UROS, VGF, YIPF6, ZBTB43, ZCCHC3, ZCCHC9, ZDHHC16, ZFP91, ZFYVE21, ZNF134, ZNF17, ZNF234, ZNF263, ZNF317, ZNF337, ZNF343, ZNF419, ZNF426, ZNF45, ZNF544, ZNF559, ZNF597, ZNF616, ZNF664, ZNF721, ZNF791, ZNF83, ZNF845, ZSCAN29, ZW10
